Gene lists read by software from the paper's tables and supplementary files (Rummagene). Names were converted to human gene symbols, whatever the organism studied; row order is not kept.

Genes (26): ACIN1 ALDOA ANXA11 ARHGAP1 ARHGDIB CAPZB CCDC124 DDOST EEA1 FKBP3 H1-2 JUP KTN1 LASP1 LDHA MAP1A MAPK1 PNN PRDX1 PYGB RAB5C RPL11 RPL13 SCRN1 SRPRB STX12
Column: 41419_2023_6165_MOESM7_ESM.xlsb-Overexpressed_Normal-Gene_names
Caption: Regarding the p**5**  Supp data 5

Genes (24): ACIN1 ANXA11 ARHGAP1 ARHGDIB CAPZB CCDC124 DDOST EEA1 FKBP3 H1-2 JUP KTN1 LASP1 LDHA MAP1A MAPK1 PNN PRDX1 RAB5C RPL11 RPL13 SCRN1 SRPRB STX12
Column: 41419_2023_6165_MOESM7_ESM.xlsb-Overexpressed_Normal-Gene_name
Caption: Regarding the p**5**  Supp data 5

Genes (7): CAVIN1 CAVIN2 EIF3B EMILIN2 FBLN5 SPTAN1 SPTBN1
Column: 41419_2023_6165_MOESM7_ESM.xlsb-Overexpressed_P53-Gene_names
Caption: Regarding the p**5**  Supp data 5

Genes (6): CAVIN1 CAVIN2 EIF3B EMILIN2 FBLN5 SPTAN1
Column: 41419_2023_6165_MOESM7_ESM.xlsb-Overexpressed_P53-Gene_name
Caption: Regarding the p**5**  Supp data 5

Genes (8): CAVIN1 CAVIN2 EIF3B EMILIN2 FBLN5 MOB1B SPTAN1 SPTBN1
Column: 41419_2023_Article_6165.nxml--Protein_name
Caption: with a specific over-expression in p53 signature (Fig. 5A, B, Supplementary Data 5). Table **2**  Immunoreactivity and prognostic effect of proteins overexpressed in p53 signature compared to normal tissue according to Protein AtlasCAVIN1SPTAN1FBLN5EIF3BMOB1BEMILIN2SPTBN1CAVIN2

Genes (789): A2M AARS1 ABHD14B ACAA2 ACADM ACADVL ACAT1 ACIN1 ACO2 ACTN1 ACTN4 ACTR2 ADAR ADD1 ADD3 AFDN AGR2 AGR3 AHCY AHNAK AIFM1 AK1 AK2 AK3 AKAP12 AKR1A1 AKR7A2 ALCAM ALDH1A1 ALDH1A2 ALDH2 ALDH3A2 ALDH6A1 ALDH7A1 ALDH9A1 ALDOA ANK1 ANK3 ANP32A ANXA1 ANXA11 ANXA13 ANXA3 ANXA4 ANXA5 ANXA6 ANXA7 AOC3 APCS APEX1 API5 APMAP APOA1 APOA4 APOB APOE APRT ARCN1 ARF4 ARGLU1 ARHGAP1 ARHGAP18 ARHGDIA ARHGDIB ARPC1B ARPC4 ASAH1 ASRGL1 ASS1 ATIC ATP1A1 ATP1B1 ATP2A2 ATP2B4 ATP5F1A ATP5F1B ATP5PB ATP5PD ATP5PO BCAM BCAP31 BLVRB C3 CA1 CA2 CALD1 CALM1 CALR CALU CAND1 CANX CAP1 CAPG CAPN1 CAPN2 CAPNS1 CAPS CAPZA1 CAPZB CAST CAT CAVIN1 CAVIN2 CAVIN3 CBR1 CCAR1 CCAR2 CCDC124 CCT2 CCT3 CCT4 CCT5 CCT6A CCT7 CCT8 CDC5L CDH1 CDH13 CFB CFL1 CHCHD3 CIMAP1B CIRBP CKAP4 CKB CLIC1 CLINT1 CLTA CLTB CLTC CLU CNDP2 CNN1 CNN3 CNOT12 COL12A1 COL14A1 COL18A1 COL1A1 COL1A2 COL21A1 COL3A1 COL4A2 COL6A1 COL6A2 COL6A3 COPA CORO1A CORO1B CORO1C COX5A COX5B CP CPNE1 CPNE3 CRIP2 CROCC CRYZ CS CSE1L CSRP1 CSRP2 CTNNA1 CTNNB1 CTNND1 CTSD CTSZ CTTN CYB5R1 CYB5R3 CYCS CYFIP1 DARS1 DBNL DCN DCTN1 DCTN2 DDAH1 DDAH2 DDB1 DDOST DDRGK1 DDX1 DDX17 DDX21 DDX23 DDX42 DDX46 DDX5 DECR1 DEK DES DHX15 DHX9 DIABLO DLD DLST DMD DMTN DNAJC8 DNM2 DNPEP DPP7 DPYSL2 DPYSL3 DSG2 DSP DYNC1H1 DYNC1I2 DYNC1LI2 ECHS1 ECI1 EDF1 EEA1 EEF1D EEF1G EEF2 EFHD2 EHD2 EHD4 EIF2S1 EIF2S2 EIF3A EIF3G EIF3I EIF4A1 EIF4A2 EIF4A3 EIF4B EIF4G1 EIF4H EIF5 ELAVL1 EMD EMILIN1 EML2 ENDOD1 ENO1 EPB41 EPB41L2 EPB41L3 EPPK1 EPRS1 ERH ERICH3 ERLIN2 ERO1A ERP44 ESYT1 ETFA ETFB ETHE1 EWSR1 EZR F11R F2 FAM120A FARP1 FARSB FASN FBLN1 FBN1 FDXR FGA FGB FGG FH FKBP1A FKBP3 FLII FLNA FLNB FLNC FLOT1 FLOT2 FN1 FSCN1 FTL FUBP1 FUS G6PD GALM GANAB GAPDH GC GDI2 GFUS GLIPR2 GLO1 GNA11 GNAI2 GNAS GNL1 GOT1 GOT2 GPD2 GPI GPX1 GSR GSTA2 GSTK1 GSTP1 H1-0 H1-10 H1-2 H1-4 H1-5 H4C1 HADH HADHA HADHB HBA1 HBB HBD HCFC1 HDGF HDGFL3 HDLBP HEBP1 HIBADH HIBCH HK1 HLA-DRA HLA-DRB1 HMGA1 HMGB1 HNRNPA0 HNRNPA2B1 HNRNPA3 HNRNPC HNRNPD HNRNPF HNRNPH1 HNRNPH3 HNRNPK HNRNPL HNRNPM HNRNPR HNRNPU HNRNPUL1 HNRNPUL2 HP HP1BP3 HSD17B4 HSDL2 HSP90AA1 HSP90AB1 HSP90B1 HSPA2 HSPA4 HSPA4L HSPA5 HSPA8 HSPA9 HSPB1 HSPB6 HSPD1 HSPE1 HSPG2 HSPH1 HUWE1 HYOU1 IDH1 IDH2 ILF2 ILF3 ILK IMMT IMPDH2 IQGAP1 ISOC1 ISYNA1 ITGA6 ITGB1 ITGB4 ITIH1 ITIH2 ITIH4 IVD JCHAIN JUP KANK2 KARS1 KCTD12 KHDRBS1 KHSRP KIF5B KPNB1 KRT18 KTN1 LAMA4 LAMA5 LAMB2 LAMC1 LAMTOR1 LANCL1 LAP3 LARS1 LASP1 LCP1 LDHA LDHB LEMD2 LGALS1 LGALS3 LGALS3BP LIMA1 LMAN1 LMCD1 LMNA LMNB1 LMNB2 LPP LRBA LRPPRC LRRC47 LUC7L2 LUM MACROH2A1 MACROH2A2 MAOB MAP1B MAP4 MAPK1 MAPK3 MAPRE1 MARCKS MAT2A MATR3 MDH1 MDH2 MECP2 MLF1 MPST MSN MT-CO2 MTDH MTHFD1 MVP MYH10 MYH11 MYH14 MYH9 MYL6 MYL9 MYLK MYO1C MYOF NACA NAGK NANS NAP1L4 NASP NDRG1 NDUFS1 NES NHERF1 NIBAN2 NID1 NID2 NONO NOP56 NPEPPS NPM1 NSF NT5E NUCLEOLIN NUDC NUMA1 NUP93 OGN OLFML3 OTUB1 OVGP1 P4HB PA2G4 PABPC1 PABPN1 PAICS PALLD PALM PAPSS1 PARK7 PARP1 PCBP1 PCBP2 PDAP1 PDCD4 PDCD6IP PDHA1 PDHB PDIA3 PDIA4 PDIA6 PDLIM1 PDLIM5 PDLIM7 PEBP1 PFKL PFN1 PFN2 PGD PGK1 PGLS PGM2 PGRMC1 PGRMC2 PHB1 PHB2 PHGDH PIN1 PKM PKP2 PLEC PLG PLIN3 PLS3 PLXNB2 PML POLDIP3 POR PPA1 PPIA PPIB PPL PPP1R12A PPP1R7 PPP2R1A PPP2R2A PRDX1 PRDX2 PRDX3 PRDX4 PRDX5 PRDX6 PRELP PRKAR1A PRKAR2A PRKCSH PRKDC PRMT5 PSIP1 PSMA1 PSMA4 PSMA5 PSMB1 PSMB2 PSMC1 PSMC2 PSMD11 PSMD2 PSMD5 PSME1 PSPC1 PTBP1 PTGIS PTK7 PTMA PYGB RAB10 RAB14 RAB5C RAB7A RACK1 RAD21 RAD23B RALA RALB RALGAPA2 RALY RAN RANBP1 RBBP4 RBM14 RBM39 RBMX RBP1 RCN1 RDX RNH1 RNPEP RPL10A RPL11 RPL13 RPL15 RPL18 RPL19 RPL22 RPL23 RPL23A RPL24 RPL27 RPL28 RPL29 RPL3 RPL34 RPL35A RPL4 RPL5 RPL6 RPL7 RPL7A RPL8 RPLP2 RPN1 RPS11 RPS13 RPS14 RPS15A RPS16 RPS18 RPS19 RPS2 RPS20 RPS21 RPS25 RPS28 RPS3 RPS3A RPS6 RPS7 RPS8 RPSA RRBP1 RSPH4A RTCB RTN4 RUVBL1 RUVBL2 S100A11 S100A4 S100A6 SAFB SAMHD1 SARNP SAXO6 SCCPDH SDHA SEC22B SELENBP1 SEPTIN7 SEPTIN8 SEPTIN9 SERBP1 SERPINA1 SERPINA3 SERPINB1 SERPINB6 SERPINC1 SERPING1 SERPINH1 SF3A1 SF3A3 SF3B2 SF3B3 SFPQ SH3GLB2 SLC25A24 SLC4A1 SMARCC2 SMC1A SMC3 SMTN SND1 SNRNP200 SNRNP70 SNRPA1 SNRPD2 SNTB2 SNX2 SNX5 SOD2 SOD3 SON SORBS1 SORBS2 SORBS3 SORD SPATA18 SPATA7 SPCS2 SPTA1 SPTAN1 SPTB SPTBN1 SRI SRPRB SRRM2 SRRT SRSF1 SRSF3 SRSF6 SRSF7 SRSF9 SSB SSBP1 STIP1 STOM STOML2 STXBP1 SUB1 SUCLG2 SUGT1 SUMF2 SUN1 SUPT16H SYNCRIP SYNPO2 TAGLN TAGLN2 TALDO1 TARDBP TBCA TBCB TCERG1 TCP1 TES TF TFAM TGFBI TGM2 THRAP3 THUMPD1 TJP1 TKFC TKT TLN1 TMED10 TMED9 TMPO TMSB4X TNS1 TNXB TOR1AIP1 TPD52L2 TPI1 TPM1 TPM3 TPM4 TPPP3 TPR TRAP1 TRIM28 TRIOBP TSGA10 TST TSTD1 TUBA4A TUBB TUFM TWF1 TXN TXNDC5 U2AF1 UBA1 UBA2 UBE2V2 UFL1 UGDH UPF1 UQCRC1 USO1 USP5 UTRN VAPA VASP VAT1 VCL VCP VDAC1 VDAC2 VIM VPS35 VTN WARS1 WASF2 WDR1 WFS1 XRCC5 XRCC6 XRN2 YBX1 YWHAB YWHAE YWHAG YWHAH YWHAZ ZC3HAV1 ZYX
Column: 41419_2023_6165_MOESM3_ESM.xlsx-common-853-Unnamed_3
Caption: replicates and using a Venn diagram representation. It was observed that 853 common proteins (8**1**)  Supp Data 1

Genes (5): ACP1 CBX3 MARCKSL1 PKP4 SCRN1
Column: 41419_2023_6165_MOESM3_ESM.xlsx-Normal-STIL-STIC-Unnamed_3
Caption: replicates and using a Venn diagram representation. It was observed that 853 common proteins (8**1**)  Supp Data 1

Genes (63): A1BG ACLY AGRN AGT ALAD ALYREF AP1B1 ATP6V1B2 BGN C1S C9 CADM1 CCDC6 EIF3B EMILIN2 EPB42 EPHX1 ERP29 FBLN5 FHL1 FKBP4 FMOD FN3KRP FTH1 GALK1 HINT1 HSD17B10 HSPA12A IRF2BP2 KNG1 LMOD1 LRP1 LTBP4 MCAM NOP58 NSFL1C NUCKS1 OLFML1 PARVA PAWR PCCB PCMT1 PPP1CB PSMB6 PTGS1 PURA RBM25 RPL32 RPS23 RRAS RSU1 SFXN3 SH3BGRL SNU13 SNX3 SYNM TGFB1I1 TMEM43 TNPO1 TNS2 TOP2B TTR ZNF207
Column: 41419_2023_6165_MOESM3_ESM.xlsx-Normal-p53-STIL-Unnamed_3
Caption: replicates and using a Venn diagram representation. It was observed that 853 common proteins (8**1**)  Supp Data 1

Genes (29): APOA2 BUB3 CC2D1A CCDC170 CFAP52 CFAP58 CLIC6 DNAI2 DNALI1 ECH1 HPX KLC4 LAMA3 LRG1 MLF2 NAPA NAPRT NME5 NT5DC1 ODAD2 PFKP PPOX QDPR RAVER1 SF3B1 TEKT1 TMOD1 UGP2 WDR13
Column: 41419_2023_6165_MOESM3_ESM.xlsx-Normal-P53-Unnamed_3
Caption: replicates and using a Venn diagram representation. It was observed that 853 common proteins (8**1**)  Supp Data 1

Genes (67): ADSL AGL ALDH3B1 APEH ARFIP1 ARPC2 CDKN2AIP CEP135 CFAP20 CFAP45 COPB2 COX4I1 CSTB DNAH5 DNAH9 DPCD EFHC1 EFTUD2 ESD GBE1 GCLC GLOD4 HMGB2 HPRT1 IDH3A IFT140 IFT172 LAMB3 LAMC2 LRRC45 LZTFL1 MAOA MAP1A MAPRE3 MYG1 NEK9 NNT ODAD3 ODF2 OSCP1 PCCA PCM1 PSMC6 PSMD4 PSMD8 RBM8A ROPN1L RPS12 RPS27L RSPH1 RSPH9 SPACA9 SPAG6 SPART SPON1 SPR STX12 SYNE1 TARS1 TEKT2 TEKT3 TEKT4 TJP3 TOMM34 TPP1 TRA2A VARS1
Column: 41419_2023_6165_MOESM3_ESM.xlsx-Normal-P53-STIC-Unnamed_3
Caption: replicates and using a Venn diagram representation. It was observed that 853 common proteins (8**1**)  Supp Data 1

Genes (180): ACIN1 ACLY ACO2 AIFM1 AK1 ALCAM ALDH3B1 ANK3 ANXA1 ANXA11 ANXA13 ANXA3 ANXA4 AOC3 APCS APOA2 APOA4 ARHGAP18 ATP5PO BGN C9 CA2 CAPN2 CAPS CAVIN1 CAVIN2 CCDC170 CCT4 CCT8 CDH13 CEP135 CFAP58 CFL1 CIMAP1B CLTC CNDP2 COL12A1 COL14A1 COL1A1 COL1A2 COL21A1 COL3A1 COL4A2 COL6A1 COL6A2 COL6A3 CORO1C COX5B CROCC CS CTSD CYB5R1 DDAH2 DECR1 ECH1 EEA1 EIF3B EIF4A3 EZR F2 FBN1 FHL1 FLNB FLOT1 FTH1 GC GLOD4 GOT2 GSR HADHB HNRNPA2B1 HP HP1BP3 HSD17B10 HSP90AA1 HSPA12A HSPA2 HSPA5 HSPA8 HSPA9 HSPB6 HSPD1 HSPE1 HSPG2 HSPH1 ILK IQGAP1 ITIH4 JUP KLC4 KNG1 KTN1 LAMA3 LAMA4 LAMA5 LAMB3 LAMC2 LAP3 LASP1 LMNA LMNB2 LRBA LZTFL1 MAOA MAP1A MARCKSL1 MECP2 MLF1 MYH10 MYH14 MYO1C NDRG1 NHERF1 NID2 NME5 NNT ODF2 OGN OLFML1 OLFML3 OSCP1 PALLD PARVA PDLIM1 PFN1 PGD PGRMC1 PHGDH PPL PRDX1 PRKDC PSMA1 PSPC1 PTGIS PURA RACK1 RAVER1 RPL29 RPN1 RPS8 RRAS RUVBL1 RUVBL2 SAMHD1 SAXO6 SERPINA1 SERPINC1 SERPING1 SNRPA1 SNU13 SNX3 SPAG6 SPATA18 SPATA7 SPCS2 SPTBN1 SRI STAU1 STX12 SUGT1 SYNCRIP SYNE1 TEKT2 TEKT3 THUMPD1 TNPO1 TNS2 TNXB TOMM34 TPPP3 TRIM28 TSGA10 TUFM UGDH VAPA VCP VIM VTN YWHAB ZYX
Column: 41419_2023_6165_MOESM5_ESM.xlsx-Total-ANOVA-FDR-0_05-Gene_names
Caption: of 197 proteins were differentially expressed (significantly different) within the four groups (Supplementary Data **3**)  Supp data 3

Genes (13): ACLY ALCAM APOA2 CCDC170 CFAP58 ECH1 FLOT1 GLOD4 KLC4 LAMA3 NME5 RAVER1 TNPO1
Column: 41419_2023_6165_MOESM5_ESM.xlsx-cluster2_Normal-P53-Gene_names
Caption: of 197 proteins were differentially expressed (significantly different) within the four groups (Supplementary Data **3**)  Supp data 3

Genes (76): ACIN1 AOC3 APCS APOA4 BGN C9 CA2 CAVIN1 CAVIN2 CDH13 COL12A1 COL14A1 COL1A1 COL1A2 COL21A1 COL3A1 COL4A2 COL6A1 COL6A2 COL6A3 CORO1C DDAH2 EEA1 EIF3B EIF4A3 F2 FBN1 FHL1 FTH1 GC HP HP1BP3 HSD17B10 HSPA12A HSPB6 HSPG2 ILK ITIH4 KNG1 LAMA4 LAMA5 LASP1 LMNA LMNB2 MECP2 MYO1C NDRG1 NID2 OGN OLFML1 OLFML3 PALLD PARVA PGD PGRMC1 PTGIS PURA RPL29 RRAS SERPINA1 SERPINC1 SERPING1 SNRPA1 SNU13 SNX3 SPATA7 SPCS2 SPTBN1 THUMPD1 TNS2 TNXB VAPA VIM VTN YWHAB ZYX
Column: 41419_2023_6165_MOESM5_ESM.xlsx-cluster3_Normal-p53-STIL-Gene_names
Caption: of 197 proteins were differentially expressed (significantly different) within the four groups (Supplementary Data **3**)  Supp data 3

Genes (34): AIFM1 ANXA11 ANXA3 CCT4 CCT8 CFL1 CNDP2 CS DECR1 FLNB GSR HADHB HNRNPA2B1 HSP90AA1 HSPA5 HSPA9 HSPD1 HSPE1 IQGAP1 JUP LAP3 MYH14 NHERF1 PDLIM1 PFN1 PPL PRKDC PSMA1 RACK1 RPN1 RPS8 SYNCRIP TRIM28 TUFM
Column: 41419_2023_6165_MOESM5_ESM.xlsx-cluster4_STIC-Gene_names
Caption: of 197 proteins were differentially expressed (significantly different) within the four groups (Supplementary Data **3**)  Supp data 3

Genes (53): ACO2 AK1 ALDH3B1 ANK3 ANXA1 ANXA13 ANXA4 ARHGAP18 ATP5PO CAPN2 CAPS CEP135 CIMAP1B CLTC COX5B CROCC CTSD CYB5R1 EZR GOT2 HSPA2 HSPA8 HSPH1 KTN1 LAMB3 LAMC2 LRBA LZTFL1 MAOA MAP1A MLF1 NNT ODF2 OSCP1 PRDX1 PSPC1 RUVBL1 RUVBL2 SAMHD1 SAXO6 SPAG6 SPATA18 SRI STX12 SUGT1 SYNE1 TEKT2 TEKT3 TOMM34 TPPP3 TSGA10 UGDH VCP
Column: 41419_2023_6165_MOESM5_ESM.xlsx-cluster5_Normal-p53-STIC-Gene_names
Caption: of 197 proteins were differentially expressed (significantly different) within the four groups (Supplementary Data **3**)  Supp data 3

Paper: PMC10541450
